Source: Rummagene, which extracts columns of genes from supplementary tables. Genes are given as human symbols even where the study used another organism, and not in the table's order.

Genes (10): BRAF, CDK4, CDKN2A, EGFR, H3-3A, NF1, PDGFRA, PTEN, SETD2, TP53
Column: gm470.nxml--Mutation_alterations
Caption: has been central in defining the molecular heterogeneity of adult GBM tumors and HGGs [41,4**2**]  The genomic landscape of adult and pediatric high-grade gliomasATRX/DAXXBRAFEGFRFGFR1/3H3F3AIDH1/2NF1PIK3R1/PIK3CASETD2TP53PTENCDKN2ACDK4PDGFRA

Paper: PMC3979088
